Paper: PMC4669700
Source: Rummagene, which extracts columns of genes from supplementary tables. Genes are given as human symbols even where the study used another organism, and not in the table's order.

Column: cddis2015121x2.xls-Table_S1-Gene_Symbol
Caption: Click here for additional data file
Genes (20): AHSG, ARX, DLX4, EMX2, GABRA5, GABRB2, GLI2, ISL1, NETO1, NTNG1, NTNG2, OLIG2, OTX2, RELN, SALL3, SEMA3A, SLIT1, SLITRK3, SLITRK4, SOX10

Column: cddis2015121x2.xls-Table_S2A-Gene_Symbol
Caption: Click here for additional data file
Genes (1307): A2M, ABCB4, ABCG1, ABHD11, ABHD15, ABTB3, ACAD10, ACAT2, ACSL6, ACTR2, ADA2, ADAMTS9, ADCY2, ADCY8, ADCY9, ADCYAP1, ADCYAP1R1, ADGRG6, ADGRV1, ADM, AFF4, AFP, AGFG1, AGO1, AHNAK2, AHSG, AJAP1, AJUBA, AK7, AK9, AKAP10, AKAP19, AKR1C3, AKT3, ALCAM, ALDOA, ALDOC, ALPK2, ANGPT1, ANGPT2, ANKRD10, ANKRD11, ANKRD18A, ANKRD36, ANKRD37, ANO3, ANO4, ANO5, ANOS1, ANP32B, ANXA11, ANXA2, AP1S3, APCDD1, APOA1, APOA2, APOB, APOC1, ARAP2, ARB2A, ARGLU1, ARHGAP18, ARHGAP24, ARHGAP26, ARHGAP36, ARHGEF26, ARID5B, ARK2C, ARPP21, ARRDC4, ARX, ASAH1, ASH1L, ASPM, ATAD2B, ATAD5, ATOH1, ATOH8, ATP10D, ATP11B, ATP13A3, ATP1A2, ATP5F1C, ATP5F1E, ATP6V1A, ATP8B1, ATP8B3, ATRX, B2M, B3GALNT1, B3GLCT, BAALC, BAG4, BBS9, BCLAF1, BCOR, BDP1, BEND4, BEND6, BEST2, BEX5, BHLHE22, BHLHE40, BICC1, BIK, BLVRB, BMAL1, BMP2, BMP5, BMP6, BMP7, BMP8B, BNIP3, BOD1L1, BPNT1, BPTF, BRD10, BRINP3, BTBD7, BTG1, BTG3, BTN2A2, BTN3A2, C1orf115, C1orf174, C22orf39, C2orf80, C5orf24, C5orf58, C8orf34, CA3, CA8, CACNA1E, CACNA1G, CADM2, CALB1, CALCB, CALCRL, CALD1, CALHM6, CALY, CAMK2N2, CAMK4, CAMSAP1, CAPN9, CAPRIN1, CARTPT, CASP8, CAV1, CAV2, CAVIN1, CBFA2T2, CBL, CBR3, CBX5, CCAR1, CCDC186, CCDC81, CCDC88A, CCDC93, CCN2, CCND2, CCNT1, CCPG1, CD200, CD302, CD36, CD47, CD70, CD9, CD93, CDC14A, CDC20B, CDC27, CDC42BPA, CDCA2, CDH18, CDH6, CDH7, CDK5R2, CDK6, CDKN1A, CDKN1C, CDKN2C, CDKN3, CDON, CDS1, CELF2, CELSR1, CEP126, CEP290, CEP350, CEP57, CEP89, CERT1, CFAP300, CFAP46, CFAP91, CFAP95, CFAP96, CFI, CFLAR, CHD9, CHODL, CHRDL1, CHRNA5, CHRNA9, CHST15, CIMAP3, CIRBP, CITED1, CLCN4, CLDN1, CLDN10, CLDN11, CLEC18A, CLEC2B, CLGN, CLIC6, CLIP1, CLK4, CLRN1, CLSTN2, CLU, CLUL1, CLXN, CMTM8, CNGA3, CNN1, CNPY3, CNR1, CNTN1, CNTRL, COA1, COL11A1, COL12A1, COL13A1, COL23A1, COL24A1, COL2A1, COL9A2, COMMD3, CPED1, CPLX1, CPNE4, CPT1A, CPVL, CRB1, CREBRF, CREG1, CRIP1, CRLF1, CROT, CRYBA1, CRYL1, CSRP1, CTCFL, CTHRC1, CTSB, CTSZ, CX3CL1, CXCL12, CYB5R1, CYB5R5, CYP1A1, CYP39A1, CYP46A1, CYP4X1, CYP51A1, CYRIA, DAPL1, DDAH1, DDAH2, DDC, DDHD1, DDIT4, DDR2, DDX17, DDX3X, DDX42, DDX6, DHCR24, DHCR7, DHX9, DIAPH2, DIPK1A, DIRAS2, DKK1, DLG1, DLGAP4, DLX2, DLX4, DMC1, DMRT3, DNAH9, DNAI7, DNAJB14, DNAJC12, DNMT3A, DOCK10, DOCK11, DOK4, DPP10, DPYD, DRAXIN, DRC8, DSC2, DUSP4, DUSP6, EBF2, EBP, EEA1, EED, EFEMP1, EFEMP2, EFHD1, EGF, EGFR, EGR1, EHBP1, EHD4, EHMT1, EIF3B, EIF4B, EIF4G1, EIF4G3, EIF5A2, ELAVL4, ELF4, ELMOD1, ELOVL2, ELOVL6, EML6, EMP1, EMX2, ENC1, ENPP5, EOMES, EP400, EPB41, EPHA4, EPHA7, EPHX3, EPHX4, EPRS1, ERBB4, ERCC6L2, ERICH1, ERMAP, ERO1B, ESCO1, ESCO2, ETFBKMT, ETV1, ETV5, EVI5, EWSR1, EYA4, EZR, FADS1, FAF2, FAIM, FAM110C, FAM111B, FAM124A, FAM135A, FAM149A, FAM162B, FAM171B, FAM181B, FAM184A, FAM241A, FANCB, FANCM, FAS, FBLN5, FBN1, FBXO2, FDFT1, FECH, FEZF2, FGA, FGB, FGD5, FGF4, FGFBP3, FGFR1, FGFR1OP2, FGFR2, FGG, FILIP1, FKBP10, FLRT2, FLVCR2, FMN1, FMNL2, FMO1, FN1, FNBP1, FNBP4, FNDC3B, FOXA2, FOXD1, FOXH1, FOXL2, FOXO1, FOXP1, FOXP2, FOXQ1, FRMD3, FRMD4A, FSIP1, FST, FSTL5, FYB2, FZD6, FZD7, FZD8, G2E3, G3BP1, GABBR2, GABRA5, GABRB2, GAD2, GADD45B, GAL, GALNT18, GALNT3, GAREM1, GASK1B, GATA6, GBE1, GCAT, GCH1, GCNT1, GDF15, GEM, GJA4, GJD3, GLI2, GLIPR1, GLIS3, GLRB, GLRX, GLYATL1, GMPR, GNAQ, GNAS, GNGT1, GNRH1, GNS, GOLGA8A, GON4L, GPATCH2L, GPC3, GPD1L, GPNMB, GPR107, GPR135, GPR155, GPR157, GPR158, GPR176, GPR22, GPR37, GPR85, GPX3, GRAMD1C, GRAMD2B, GRB14, GREB1, GREB1L, GREM2, GRIA1, GRIA3, GRIA4, GRIN2A, GRIN3A, GRK3, GRM3, GSN, GSTA1, GSTM4, GSTO1, GTF2A2, GUCY1B1, GXYLT1, H1-4, H2AJ, H2BC21, H3C10, HAND1, HAS2, HAS3, HCFC1R1, HDAC8, HDIP1, HEATR1, HECTD1, HECTD4, HEG1, HELLS, HERC4, HERC5, HES5, HES6, HEY2, HEYL, HIC2, HIGD1A, HK2, HLA-B, HLA-C, HLA-F, HMGCR, HMGCS1, HNRNPA0, HNRNPC, HNRNPH1, HOXA3, HOXB4, HOXB6, HOXB9, HOXC4, HOXC6, HRK, HS3ST1, HS3ST3B1, HS3ST4, HS6ST2, HSD11B1L, HSD17B8, HSP90AB1, HSPA12A, HSPA2, HSPA4L, HSPB8, HTATIP2, HTATSF1, HTR2C, HTRA1, ID1, IDI1, IFI16, IFI44L, IFI6, IFT43, IFT57, IGDCC3, IGF2BP3, IGSF11, IL13RA2, IL17RA, IL17RD, IL1RAP, IL6ST, ILF3, ILRUN, ING5, INO80D, INSIG1, INTS6, INTS7, IQCH, IQCK, IQGAP1, IRAK1, IRAK4, IRX2, ISL1, ITGA1, ITGB8, ITIH5, ITM2A, ITPRID2, ITPRIPL2, ITSN1, JMJD1C, KAZN, KBTBD2, KCND3, KCNJ2, KCNJ4, KCNJ8, KCNMB2, KCNS3, KCTD15, KCTD7, KDM6A, KDR, KIF21A, KIF23, KIF26A, KIF6, KIF9, KIRREL3, KLF12, KLF9, KLHL1, KLHL14, KLHL24, KLHL4, KMT2A, KMT2C, KNL1, KRABD5, KREMEN1, KYNU, LACTB, LAMP3, LARP6, LARS1, LAYN, LDLR, LDLRAD4, LEPR, LGALS1, LGR5, LHX9, LIFR, LIN28A, LIPG, LITAF, LMO2, LOC389831, LONRF3, LPAR6, LPCAT2, LPP, LRAT, LRCH3, LRIG3, LRP10, LRP1B, LRP2, LRP6, LRP8, LRRC3B, LRRC7, LRRC8C, LRRN4, LSM11, LSM14B, LSS, LTN1, LUC7L, LXN, LY6H, LYPD1, MAB21L1, MAB21L2, MAEL, MAFF, MAGEA4, MAK, MALT1, MAMDC2, MAMLD1, MAOA, MAP2K6, MAP3K8, MAP4, MAP4K4, MAP4K5, MAP6, MAP6D1, MARCKS, MARVELD1, MASP1, MATR3, MBD2, MBNL3, MBTD1, MCAM, MCTP1, MCUB, ME1, MEF2A, MEGF11, MEIOC, MEIS3, METRNL, MFAP3L, MGARP, MICB, MIPEP, MIS18BP1, MLLT10, MMP16, MMRN1, MNS1, MOB1A, MORF4L2, MPHOSPH9, MSI2, MSMO1, MT1E, MT1F, MT1G, MT1H, MT1HL1, MT1M, MT1X, MT2A, MTCL3, MTHFD1L, MTPAP, MTTP, MTUS1, MTUS2, MYBL1, MYL7, NAA16, NAA25, NACA, NACC2, NANOG, NASP, NBN, NBPF10, NCAM2, NCAN, NCEH1, NDRG3, NDRG4, NDST4, NEBL, NEFH, NEFM, NELL1, NENF, NES, NETO1, NFAT5, NFATC1, NFE2L3, NFIA, NFIB, NGEF, NHLH2, NID1, NIPBL, NIPSNAP1, NKTR, NKX3-2, NME8, NMNAT2, NMNAT3, NMRK1, NMU, NODAL, NPIPB3, NPNT, NPR2, NPR3, NPTX2, NPY2R, NPY5R, NQO1, NR1D2, NR2C2, NR3C1, NRGN, NRIP3, NRN1, NRXN1, NTNG2, NTS, NUMA1, NUMB, NUP160, NUP58, NXPE3, OCIAD1, ODF2L, OGDHL, OGT, OLFML2A, OLFML3, OLIG1, OLIG2, ONECUT1, ONECUT2, OPRK1, OPTN, ORM1, OSBPL8, OTUD4, OTX2, P4HA1, PABPN1, PACRG, PAFAH1B1, PALM3, PALMD, PANK1, PAPPA, PAQR5, PARM1, PATZ1, PAX3, PAXBP1, PBX2, PCBP2, PCDH8, PCDHB4, PCDHB6, PCGF5, PCM1, PCMTD1, PCMTD2, PCNP, PCP4, PCSK1N, PDCD6, PDE4D, PDGFA, PDGFC, PDGFRL, PDK1, PDLIM4, PDLIM5, PDZRN4, PEG10, PENK, PFKFB4, PGCKA1, PGK1, PGM5, PGR, PHACTR2, PHF3, PHKB, PHLDB2, PHOX2B, PIEZO2, PIK3R1, PIR, PITX2, PLA2G4A, PLAAT1, PLAAT3, PLAGL1, PLCB1, PLCB4, PLCE1, PLCG2, PLCL1, PLD5, PLEKHA5, PLEKHB1, PLEKHG1, PLEKHH2, PLP1, PLPP2, PLS1, PLXDC1, PMEL, PNISR, PNPLA3, PNPO, POPDC1, POSTN, POU5F1B, PPA2, PPARGC1A, PPARGC1B, PPFIA4, PPFIBP1, PPIC, PPID, PPM1K, PPP1R14A, PPP4R4, PPT2, PRDM16, PRDM2, PRDM6, PRICKLE1, PRKCB, PRKCQ, PRKG1, PRKRA, PROC, PROK2, PROSER2, PRPH, PRR14L, PRR16, PRRC2C, PRRG1, PRSS12, PRSS2, PRSS35, PRTG, PSAP, PSMB7, PSMB9, PSME4, PSMG4, PTAR1, PTBP3, PTCH1, PTEN, PTGFR, PTGR1, PTGS1, PTPN12, PTPRA, PWWP3B, PYCARD, QKI, QSER1, RAB11FIP1, RAB11FIP3, RAB11FIP4, RAB18, RAB20, RAB29, RAB31, RAB3B, RAB3C, RAB6A, RADX, RAI2, RALGAPA2, RAPGEF2, RARRES1, RASSF8, RBAK, RBFOX2, RBM12B, RBM20, RBM22, RBM25, RBM26, RBM27, RBM39, RBMS3, RBMX, RBP4, RBP7, RCAN1, RCAN2, RDH10, RELN, RERGL, RESF1, REST, RET, RFLNB, RFTN1, RFTN2, RFX3, RFX7, RGS1, RGS13, RGS5, RHPN2, RICTOR, RIF1, RIIAD1, RIMKLB, RIPOR2, RIPOR3, RIT1, RLF, RNF130, RNF213, RNFT2, RO60, RORA, RPL37, RPL37A, RPP30, RPRML, RPS24, RPS27L, RRAGD, RSPO2, RSRC1, RUFY3, RUNX1T1, S100B, S100P, S1PR5, SALL3, SALL4, SAMD13, SAMHD1, SBF2, SCAF11, SCD, SCG2, SCN1A, SCN4B, SCPEP1, SCUBE2, SCYL2, SDC2, SEC61A2, SECISBP2L, SEL1L3, SEMA3A, SEMA3C, SEMA3E, SEMA4C, SEMA6D, SERPINE2, SERPINH1, SERPINI1, SERTM1, SESTD1, SETD2, SETD5, SF1, SF3B1, SFMBT2, SFR1, SFRP1, SFXN3, SGMS2, SH3BGR, SH3BP4, SHE, SHFL, SHISA6, SHOX2, SIAE, SIAH3, SIKE1, SINHCAF, SKAP2, SKIC3, SKIC8, SLAIN2, SLC16A1, SLC16A10, SLC16A2, SLC16A3, SLC17A5, SLC18B1, SLC19A3, SLC1A1, SLC25A20, SLC25A36, SLC25A37, SLC27A3, SLC2A1, SLC2A12, SLC2A3, SLC30A1, SLC31A2, SLC32A1, SLC35D2, SLC35E2B, SLC38A1, SLC38A9, SLC39A6, SLC41A2, SLC46A3, SLC4A11, SLC4A7, SLC6A1, SLC6A16, SLC7A10, SLC7A11, SLC8A1, SLF1, SLFN11, SLFN12, SLFN13, SLIT1, SLITRK3, SLITRK4, SMARCA2, SMC5, SMCHD1, SMG1, SMOC1, SMYD2, SNAP25, SNCA, SNX9, SON, SORCS3, SOS1, SOST, SOSTDC1, SOX10, SOX17, SOX7, SP5, SPAG16, SPAG17, SPAG6, SPAG9, SPANXC, SPARC, SPATA22, SPEN, SPOCK3, SPRED1, SPRY1, SPRY2, SQLE, SREBF2, SRRM2, SRSF7, SST, ST3GAL6, ST6GAL2, ST8SIA4, STAC, STC1, STC2, STEAP1, STEAP2, STK33, STK38, STON2, STOX1, STUM, STXBP5L, STYX, SUGCT, SUPT16H, SUSD4, SV2C, SYBU, SYCE1L, SYN2, SYNCRIP, SYNDIG1, SYNE1, SYNE2, SYNJ2, SYPL2, SYT11, SYT13, SYT14, SYT9, SYTL4, SYTL5, TAC1, TACC1, TAF15, TAF9B, TAGLN, TAGLN2, TANC2, TAOK1, TAP1, TBC1D8B, TCEAL2, TCF4, TDRD7, TENM2, TESC, TET1, TET2, TEX15, TFEB, TFRC, THAP9, THBS1, THBS2, THEMIS2, THRAP3, TIA1, TIFA, TIMM17A, TIMP1, TIMP3, TINCR, TLCD4, TLE4, TMCC3, TMED4, TMEFF2, TMEM108, TMEM130, TMEM144, TMEM205, TMEM255A, TMEM33, TMEM44, TMEM50B, TMEM65, TMTC3, TNFRSF10C, TNFRSF25, TNFSF9, TNIK, TNPO1, TNRC6B, TNS1, TOB2, TOP1, TOP2A, TOP6BL, TOX2, TP53BP1, TPD52, TPD52L1, TPM4, TPP1, TPR, TRA2A, TRAM1L1, TRD, TRDMT1, TRIM2, TRIM45, TRIM7, TRIM73, TRNP1, TRNT1, TRPC3, TRPC4, TSHZ1, TSHZ2, TSPAN31, TSPO, TTBK2, TTC21B, TTR, TULP4, TXLNB, TXNL1, U2SURP, UBASH3B, UBE2B, UBN2, UCHL1, UGCG, UGT2B4, UGT8, UHMK1, ULBP2, UNC5A, UNC80, USP1, USP10, USP49, UTP15, VAPB, VEGFA, VIM, VPS13B, VPS13C, VPS35, VPS37A, VSNL1, VSTM2A, VSTM2L, VXN, WAC, WASL, WDR59, WIPF1, WLS, WNK1, WNT10A, WNT2B, WSB1, WSCD2, WWC1, XPO7, YLPM1, YTHDC1, ZBED6, ZBTB1, ZBTB10, ZBTB35, ZC3H11A, ZCCHC12, ZDHHC11, ZDHHC22, ZDHHC23, ZFHX4, ZFP36L1, ZFR, ZMAT3, ZMAT4, ZMYM2, ZMYM5, ZNF160, ZNF207, ZNF22, ZNF254, ZNF365, ZNF385B, ZNF396, ZNF518A, ZNF566, ZNF567, ZNF599, ZNF638, ZNF660, ZNF704, ZNF770, ZNF800, ZNF804A, ZSCAN23, ZXDC, ZYG11A

Column: cddis2015121x2.xls-Table_S2B-Gene_Symbol
Caption: Click here for additional data file
Genes (413): AAK1, ABCA8, ABCB4, ACKR3, ADA2, ADCY1, ADCYAP1, ADM, AHNAK2, AK4, AKT3, ALDOA, ALDOC, AMER2, ANKRD37, ANO5, ANXA2, APOC1, ARB2A, ARFGEF3, ASPM, ATP13A3, ATP8A2, ATRX, ATXN7L3B, BDP1, BEND6, BHLHE40, BLVRB, BMP7, BNIP3, BOD1L1, C12orf56, C12orf60, C4orf33, CABP7, CADM2, CALB1, CALCB, CALCRL, CALHM5, CBL, CBX5, CCDC186, CCN2, CCND1, CCND2, CD200, CDC20B, CDC27, CDCA2, CDH6, CDKN1C, CDKN3, CELF4, CEP70, CEP89, CFAP300, CFAP95, CFAP96, CHM, CHST15, CLDN10, CLDN11, CLGN, CLIC6, CLIP1, CLK4, CLRN1, CNTN2, COL11A1, COPS8, CPNE8, CPS1, CPVL, CRB1, CRIP1, CTHRC1, CTXN3, CUX1, CYP26A1, CYP39A1, DCAF7, DCLK1, DDC, DDIT4, DDX6, DENND11, DHCR7, DHX9, DNAJC12, DNMT3A, DOK6, DUSP4, EAF2, EBF2, EEA1, EGF, EGLN3, EHBP1, EIF4G1, ELOVL2, EML6, ENC1, EPB41L5, ESCO1, ESCO2, ETV5, EVI5, EYA4, EZR, F13A1, FAM135A, FAM162B, FAM169A, FAS, FBN1, FGFBP3, FH, FNBP4, FOXH1, FOXP2, FPGT, FRMD4A, FSD1L, FSIP1, FSTL5, G3BP1, GABRB2, GABRB3, GAL, GAREM1, GASK1B, GBE1, GLRX, GLYATL1, GNAS, GNG11, GNGT1, GOLGA8A, GPR19, GPR22, GRAMD1C, GREM2, GRM1, GXYLT1, H2BC21, H3C6, HACD2, HDAC8, HEATR1, HERC5, HIPK2, HK2, HLA-B, HMGN5, HOXB4, HOXC4, HOXD3, HOXD4, HS3ST1, HS6ST2, HSPA4L, HTATSF1, HTR2C, IER5L, IL13RA2, IMPG1, INA, INSIG1, IQGAP1, IRX2, ITGA1, ITGA2, ITM2A, ITPRIPL2, KAT6B, KCND2, KCNJ2, KCNJ8, KCNS3, KDM4B, KIF1A, KLF12, KLHL1, KLHL24, KLHL28, KLHL35, KLHL5, KMT2A, LAYN, LGALS1, LHX9, LIPG, LONRF2, LPGAT1, LPL, LRRC55, LRRTM2, LSM11, LSM14B, LTN1, MAB21L1, MAP1B, MAP3K8, MAP4, MAP4K5, MAP6, MARVELD1, MCTP1, MDH1B, MED13L, MEIOC, MGARP, MICB, MMP16, MMRN1, MN1, MNS1, MOB1A, MREG, MRPL30, MT1F, MT1X, MTCL3, MTUS1, MYBL1, MYO10, MYT1L, NABP1, NANOG, NANOS1, NASP, NDST4, NEFM, NES, NF1, NFAT5, NID1, NIPBL, NIPSNAP1, NKTR, NME5, NMNAT2, NMU, NPPC, NR2C2, NR3C1, NRG1, NRN1, NTRK2, NUP160, OCIAD1, OLFM1, OLIG1, OPCML, OPRK1, ORM1, OSBPL8, PCDHB4, PDK1, PENK, PFKFB3, PFKFB4, PGK1, PHACTR2, PHKB, PHLDB2, PHOX2B, PIH1D2, PLA2G4A, PLAAT1, PLAC1, PLEKHH2, PLPP5, PLS1, PLXNC1, PMEL, PNPLA3, POU4F2, POU5F1B, PPARGC1A, PPFIA4, PPP1R14A, PPP4R4, PRDM16, PRDM2, PRR14L, PRRC2C, PSME4, PTGFR, PTPRA, PWWP3B, RAB29, RABGAP1L, RAD51B, RAP1GAP2, RARB, RASA4, RBAK, RBM11, RBM22, RBMS3, RESF1, RFX7, RHOBTB3, RLN1, RLN2, RNF130, ROBO3, RORA, RPS27L, RUNX1T1, S100B, SALL3, SAMD13, SAR1B, SCD, SCML1, SCN1A, SECISBP2L, SEMA3A, SEMA3C, SEMA6A, SEMA6D, SERPINE2, SERPINI1, SETD2, SEZ6L, SFR1, SFRP1, SHISAL1, SHOX, SHOX2, SKAP2, SLC16A3, SLC17A6, SLC25A36, SLC38A1, SLC4A11, SLC4A7, SLC5A3, SLFN11, SLFN12, SLITRK1, SLITRK4, SMAD7, SOSTDC1, SPAG6, SPEN, SPRY1, SPRY2, SQLE, SRRM4, STC1, STC2, STEAP1, STK26, STYX, SUPT16H, TAC1, TAF9B, TAOK1, TBL1X, TET2, TEX15, TH, THBS1, THRAP3, TIFA, TLE4, TMEFF2, TMEM106B, TMEM163, TMEM178A, TMTC3, TNFRSF25, TOB2, TPD52L1, TPM4, TPR, TRDMT1, TRHDE, TRIM2, TRNT1, TSLIG1, TTC3, UBN2, UGT8, UHMK1, USP10, VAPB, VEGFA, WNK1, WSB1, XCL1, XKR4, XRCC4, YLPM1, YTHDC1, ZBED3, ZBED6, ZC3H11A, ZFR, ZMYM5, ZNF254, ZNF638, ZNF660, ZNF670, ZNF704, ZNF770, ZNF823, ZSCAN23

Column: cddis2015121x2.xls-Table_S2C-Gene_Symbol
Caption: Click here for additional data file
Genes (41): CALB1, CDC20B, CDX4, CLDN10, CLIC6, COL11A1, CPVL, CRB1, EFHD1, ELOVL2, FAM162B, GABRB2, GLYATL1, HERC5, HMCN1, HTR2C, IFI16, ITM2A, LONRF2, MEIOC, MGARP, MICB, NDST4, NETO1, NMU, OLFML2A, PENK, PLA2G4A, PWWP3B, RAB29, RBMS3, SCN1A, SFMBT2, SLFN12, SLITRK3, SLITRK4, SOSTDC1, TEX15, TMCC3, TNNT1, UGT8
